Paper: PMC11543396
Source: Rummagene, which extracts columns of genes from supplementary tables. Genes are given as human symbols even where the study used another organism, and not in the table's order.

Column: jcn-20-627-s003.pdf-0-Unnamed_0
Genes (19): SCN8A KCNA1 PRRT2 KCNMA1 SLC2A1 UBR4 HIBCH ATP1A3 PNKD CACNB4 ECHS1 GCH1 ADCY5 PDE10A SCN2A FGF14 TBC1D24 CACNA1A KCNA2
